Source: Rummagene, which extracts columns of genes from supplementary tables. Genes are given as human symbols even where the study used another organism, and not in the table's order.

Genes (74): NUSAP1 GINS2 DSCC1 TACC3 TPX2 WDR76 CDC20 UBR7 NDC80 LBR CDCA8 EXO1 CDC25C TUBB4B BLM TYMS TIPIN PCNA MCM4 CHAF1B DLGAP5 BIRC5 CKS2 MSH2 ANLN DTL CDCA3 RRM2 G2E3 CKAP5 SMC4 NEK2 CBX5 MCM5 TMPO ECT2 CTCF RANGAP1 CKAP2L CDCA7 TTK HMGB2 CLSPN CASP8AP2 CCNE2 AURKA RFC2 BRIP1 MCM2 CDC45 CENPA GMNN SLBP RAD51AP1 UHRF1 USP1 ATAD2 ANP32E CDK1 E2F8 HMMR TOP2A KIF11 NASP KIF2C POLD3 CENPF KIF20B CCNB2 CDC6 POLA1 RAD51 KIF23 NUF2
Column: 12915_2025_2196_MOESM1_ESM.xlsx-Suppl_Table_12-Supplementary_Table_12_Genes_used_for_cell_cycle_scoring_for_Atlantic_salmon

Paper: PMC12036301
